Paper: PMC3481767
Source: Rummagene, which extracts columns of genes from supplementary tables. Genes are given as human symbols even where the study used another organism, and not in the table's order.

Column: ijph-40-34.nxml--Linked_locus
Caption: individually genotyping the family members for the same markers, as well as additional markers. **Table 2**  Maximum SLINK and LOD score (two-point and multi-point) values for the linked families. Asterisk shows the family with Pendred syndromeDFNB4DFNB7/11DFNB21DFNB9DFNB2DFNB63
Genes (5): LRTOMT, MYO7A, OTOF, SLC26A4, TECTA
